Paper: PMC11964827
Gene lists read by software from the paper's tables and supplementary files (Rummagene). Names were converted to human gene symbols, whatever the organism studied; row order is not kept.

Column: js4c00463.nxml-Table_2-gene_name
Genes (38): APOF, KRT71, C9, APOC3, APOB, KRT74, APOA4, ITIH1, FGG, APOC2, IGLL5, DEFA1, PLG, RAB15, APOA2, SELENOP, TTR, CLU, KRT1, APOA1, GSN, C3, ALB, C1RL, FGA, FGB, APOE, RAP1B, SHBG, C1R, ACTB, CPN2, TUBA1C, SAA1, APOL1, ABCB9, FETUB, ITIH4
